Paper: PMC9037530
Gene lists read by software from the paper's tables and supplementary files (Rummagene). Names were converted to human gene symbols, whatever the organism studied; row order is not kept.

Column: KONI_11_2059878.nxml--Gene
Caption: P2RX7, and then plotted the Kaplan–Meier survival curves for PFS and OS. Notably, FPR1 (**Table 4**)  Correlation between SNPs mutational status and progression-free survival or overall survival in IGR patients affected by HNSCCHRATG16L1FPR1P2RX7TLR4
Genes (5): HR TLR4 P2RX7 ATG16L1 FPR1
